Gene lists read by software from the paper's tables and supplementary files (Rummagene). Names were converted to human gene symbols, whatever the organism studied; row order is not kept.

Genes (30): CLCF1, CNTF, CSF1, CSF2, CSF3, CSH1, CSH2, CSHL1, EPO, FLT3LG, GH1, GH2, IFNA1, IFNA10, IFNA14, IFNA16, IFNA17, IFNA2, IFNA21, IFNA4, IFNA5, IFNA6, IFNA7, IFNA8, IFNB1, IFNE, IFNG, IFNK, IFNL1, IFNL2
Column: NIHMS1894855-supplement-MMC1.pdf-1-Unnamed_0
Caption: probe this relation, we compiled a list of signaling factors reported to activate STAT3 (**Table S1**)

Genes (11): CNTFR, CSF1R, CSF2RA, CSF3R, EPOR, FLT3, GHR, IFNAR1, IFNGR1, IL10RB, PRLR
Column: NIHMS1894855-supplement-MMC1.pdf-1-Unnamed_2
Caption: probe this relation, we compiled a list of signaling factors reported to activate STAT3 (**Table S1**)

Genes (29): IFNL3, IFNL4, IFNW1, IL10, IL11, IL12A, IL13, IL15, IL19, IL2, IL20, IL21, IL22, IL23A, IL24, IL26, IL3, IL34, IL4, IL5, IL6, IL7, KITLG, LEP, LIF, OSM, PRL, THPO, TSLP
Column: NIHMS1894855-supplement-MMC1.pdf-1-Unnamed_4
Caption: probe this relation, we compiled a list of signaling factors reported to activate STAT3 (**Table S1**)

Genes (22): CSF1R, IFNAR1, IL10RA, IL10RB, IL11RA, IL12RB1, IL15RA, IL20RA, IL21R, IL22RA1, IL2RA, IL3RA, IL4R, IL5RA, IL6R, IL7R, KIT, LEPR, LIFR, MPL, OSMR, PRLR
Column: NIHMS1894855-supplement-MMC1.pdf-1-Unnamed_6
Caption: probe this relation, we compiled a list of signaling factors reported to activate STAT3 (**Table S1**)

Genes (12): CRLF2, CSF2RB, IFNAR2, IFNLR1, IL10RB, IL12RB2, IL20RB, IL23R, IL2RB, IL2RG, IL31RA, IL6ST
Column: NIHMS1894855-supplement-MMC1.pdf-1-Unnamed_7
Caption: probe this relation, we compiled a list of signaling factors reported to activate STAT3 (**Table S1**)

Paper: PMC10321318
